Source: Rummagene, which extracts columns of genes from supplementary tables. Genes are given as human symbols even where the study used another organism, and not in the table's order.

Genes (5): SLC6A1, FBXO11, TCF7L2, CACNA1A, CSNK2A1
Column: Table_8.DOCX-0-Gene
Caption: Supplementary Table **S8**  Shared DNMs of ID risk genes in ASD and DD  Click here for additional data file

Genes (127): ARHGAP15, ELP2, SLC26A4, PGAM5, HS3ST4, NUDT16L1, CERT1, SLC35E3, SOX5, KCNH1, PUF60, ARID1B, AHDC1, LRFN4, SCN8A, CPEB3, PPM1D, PHF21A, SERPIND1, STXBP1, NEXMIF, LIPI, TCF7L2, RAB39B, WAC, SON, CDH19, EGR1, CHMP2A, EHMT1, ACTB, USP7, APPL2, KDM2B, ASXL3, PPP2R5D, POGZ, TUBA1A, SPRED2, TNPO2, TCF20, CEP85L, FCRL6, GATAD2B, PNLIPRP1, SMARCA4, GRIN2B, LHFPL4, SRCAP, DYRK1A, AK7, CNST, DPAGT1, SLCO1A2, SCN4B, PPP2CA, PURA, VPS4A, TLK2, ANKRD11, ACTL6A, CTNNB1, SMURF2, MTF1, TCF4, CSNK2A1, SMAD6, LRRC40, ATP8A1, ZNF148, KAT6B, GMPR, PHIP, SYNGAP1, OTX2, DLG4, GRIN2A, FBXO11, SRSF3, TRIP12, FOXG1, SATB2, MED13L, PPP1CB, USP9X, OVCH2, MED12, DOLPP1, SLC6A1, RPS16, TBR1, MECP2, SNRPB2, LDHC, FOXP1, SLC35A2, VPS37B, ZNF385D, WASF1, KCNQ2, RPL26, NDUFS1, CACNA1A, ABCC3, SETD5, RAI1, SYNCRIP, FOXP2, SETDB2, ODC1, ARIH1, PRAF2, CHD2, KCNQ5, WDR45, POU3F3, SETBP1, ICAM1, TMPRSS12, CTCF, MYT1L, INHA, SCN2A, DEAF1, FIGN, DDX3X, PACS1
Column: Table_4.XLS-ID-Table_S4_Prioritized_genes_with_q-values_0_3_by_TADA
Caption: Supplementary Table **S4**  Prioritized genes with q-values < 0.3 by TADA  Click here for additional data file

Genes (63): SETBP1, TCF20, TBR1, PPP2CA, SYNGAP1, ANKRD11, ABCC3, GATAD2B, WAC, WDR45, RAI1, TCF7L2, DDX3X, PPP2R5D, CTCF, SLC35A2, NEXMIF, MED13L, TLK2, PURA, PHIP, CACNA1A, FOXG1, USP9X, SLC6A1, CTNNB1, MYT1L, CEP85L, SCN2A, ARID1B, MED12, FBXO11, DLG4, SOX5, GRIN2B, DYRK1A, STXBP1, KDM2B, CSNK2A1, EHMT1, PPP1CB, ASXL3, KAT6B, SON, PPM1D, SMARCA4, TUBA1A, SYNCRIP, AHDC1, PUF60, FOXP1, TNPO2, KCNQ2, SETD5, SRCAP, USP7, CHD2, SATB2, SCN8A, TRIP12, POGZ, GRIN2A, CERT1
Column: Table_6.DOCX-0-Gene
Caption: Supplementary Table **S6**  Conservative assessment of 63 ID risk genes and module information  Click here for additional data file

Genes (1734): UNC80, KIAA1549, TRIP12, ACO1, SMG1, ASCC3, MROH1, AGBL5, LRPPRC, ARHGAP28, GARIN2, PLXDC1, XKR4, ZSCAN10, HMCN1, LAMA3, KMT5B, PGAM5, SH3D19, ITPR2, SLC6A8, PPIP5K2, FBXO28, CHD3, CYP51A1, BMP7, CELSR1, CIC, TNK2, WDR73, LONP1, PLD1, FBXO11, AP2A2, OR4C12, ARHGEF28, MAGEE2, OR2S2, NACC1, PCDH17, MED15, F5, MAT1A, OLFML2A, SEC14L1, CFAP47, ZNF425, PACSIN3, DHFR2, COX4I1, PTPRT, SLIT1, ANO1, PRR11, SULF2, RAB3GAP2, YY2, IP6K2, PKIG, ZNF544, REV3L, SH2D2A, ZNF141, CSPP1, TLK1, COPS2, RBM20, MAPK8IP2, CLCN1, CAP1, ADAM19, P3R3URF-PIK3R3, DNMT3L, MFAP3, SETD2, SLCO1A2, TRPC5, SSC5D, ARID1B, STAT5A, TLL1, PLPP3, FABP6, IL21, GGA3, MYO10, KIAA0513, MYH7, CPLANE1, ZBTB3, VPS4A, CNGB1, ARHGAP32, FAXC, CALU, DCLK3, FASTKD4, RNF38, GRID2IP, CTCF, EHMT1, TMEM168, SCN2A, PRM3, ZBTB39, ALG13, CAPRIN2, CHKB, PCSK5, FERMT3, SDK1, FAP, SMARCA2, ZNF586, MAP3K12, TMEM53, RBM46, POU2F1, HEPACAM, ZMYND11, ZNF212, TRIO, ACVR1, ADGRF5, MEGF8, KMT2A, KIF3B, WDR59, KANK4, ACTR8, ABCA5, SCG3, STXBP5, FHDC1, TNRC6B, PLPP5, PTPRD, ZNF224, TRIM22, GNAO1, ARID4A, LAMB3, ROCK1, MYCBP2, CASKIN1, ZNF853, EVPL, B4GALT6, ADGRA2, CSMD2, CRHR2, NRXN2, CASP8, CRNN, TLN2, MLH1, CFAP61, SLC35A2, ZFYVE28, BABAM2, BRD3, ACTB, ZDHHC8, STK40, N4BP2, LTB4R2, ACTL6A, CCDC78, TIMM50, LRRC37A3, NDUFA10, KANSL2, ADAP2, ADCY8, MYPN, CDC42BPA, GLRA1, TMOD2, DOK3, CYB5R4, GCC2, SLC2A6, GABRB3, RAPSN, KLHL36, PLPPR3, CHAMP1, RPL26, CFD, BNIPL, PIP4K2A, PUF60, ZNF521, SLC26A9, TCIRG1, NVL, TRIM62, GBA2, AMIGO1, S1PR4, RSPO2, CHD2, PDZRN3, ENDOU, APOB, DNM3, SPRED2, MGAT5B, NAV2, KCNA1, SPOCK3, TNIP3, HSPG2, TBC1D10B, PCDHGB4, CAMK1, PLEC, STK24, SH3GLB1, FSCB, CYB561, LRRD1, IRX1, TICRR, AGBL1, LAMA4, SRP68, NRDC, GIMAP8, AFTPH, CFHR5, ABCC3, TMEM94, CPAP, PTPRN2, ZNF483, CEP170B, H3C2, PRR5, CUL4B, ANKRD31, IFI44, ARHGAP19, COL1A2, PROX2, ASXL2, MTR, CNGA3, AGAP2, SREBF2, UNC5CL, FARSA, IFNK, TCF4, SEC16B, PPRC1, ACAN, DYRK4, PRAG1, B4GALNT3, SMC6, DNMT3B, LPL, SOX15, U2SURP, MED13L, KLHL7, DYNC2H1, PDIA2, ENOX1, MOB1A, FBXW9, SLC9A1, SLC35E3, ZIC4, ZNF148, ALDH3B2, CASK, PBX1, ZNF501, FLT4, TACC2, EPHA1, DCHS2, FOXG1, TEKT3, GAPVD1, SYT10, CCDC89, DCLK2, PHF19, CPED1, PCDHGA2, ALKBH8, CHUK, HGS, EGLN1, KANK3, CREBL2, ZNF814, PNLIPRP1, FNDC1, NR1D2, ITLN2, DENND4A, BTN2A1, MTA3, ANKRD11, KCNB1, RPS16, POLE, POM121L12, KIAA0825, MMS22L, MIA3, ADCY7, ABI3BP, SRCAP, C15orf40, PRX, LRRIQ4, FLRT3, ROBO1, LRP2, POMGNT2, OR9G4, DNAAF2, GNB1, POU2F2, DCDC2C, NAPG, GTF3C1, SF1, GRK3, CRTC1, DEAF1, ANK3, GPR84, SCN3A, NGEF, CBLB, CACNA1I, CFAP97, ARID5A, CHD9, TTN, ADAD2, GALNTL5, ABCC8, EFS, KIF14, TMEM117, KCNN2, POP1, SRPRA, H3C10, HIC2, PARD3B, PAMR1, KIFC3, RNF220, HES5, MIPEP, DOK4, TRIM8, HS3ST4, TTBK1, LRFN4, OIT3, TMEM165, OTUD5, LOXHD1, HIP1R, ADGB, FBP1, KDM6B, TRIM29, VPS37B, C3, SAMD4A, PKHD1, TPM2, ADD1, ZNF71, FAM124A, PIAS1, ZNF740, PLEKHB1, NEK5, DNAH17, OTUD3, PNPT1, DNMT3A, RFXANK, EIF3L, PYCR1, RAI1, PACS1, SPTBN5, ZNF213, BCL11A, PRPF19, GMEB1, COG4, H4C7, PURA, RAC1, TIMELESS, KLHL25, A2M, ATP1A3, PPP2R2B, RASSF1, DBH, HOXD3, DPP6, COL6A2, PRPF40B, TMEM175, SLC27A2, EXTL3, CALCOCO1, CHRNA5, ALPK3, GRIN1, ERC2, SLC9A3, GRIN2A, TSPOAP1, MCIDAS, BEGAIN, MYH9, ATN1, STAB2, ARFGAP3, CTBP2, EMILIN2, CHRD, KDM5B, KRT36, FLT1, ZSWIM5, WAC, RUFY2, NGFR, USP40, PAPOLA, LACTBL1, SH2D5, ADAMTSL5, ANO7, RFTN2, AGO1, FOXF1, RAVER2, ARID5B, GPR26, AGR3, COL5A2, ZNF394, PRPF18, ABCC1, TRIM66, R3HDM1, KLRF2, NIPBL, FCRL6, METTL3, SEC24B, FLAD1, RAB39B, HNF1B, EPHB1, PRPF38A, ARFGEF2, SLC35A4, THBS1, ASPHD2, PIP4P2, ASB3, MTUS1, NEB, ZC3H12C, DDX41, PTPRS, PMPCB, TENT5B, SCRN3, MRPS11, ATP8B1, RPRM, MARK4, CHD7, TCERG1, LRP1, PDZD7, GASK1A, CSRP3, UHMK1, PLA2G6, ABCA8, ADAMTS17, POGZ, KAT6B, PRELP, SIN3A, ERGIC3, RNF41, LRRC3, SPIDR, TAF8, LRRTM1, UBTD2, TP53INP2, BCL6, MAP3K3, MFF, MTMR3, MINDY4, GFPT2, ODF2L, KRT32, CEACAM18, SEZ6, ZNF609, NARS1, KCNG2, ABCG5, MDN1, RAPGEFL1, ZAN, MGA, ERCC2, CD86, OR4B1, GPR37, STARD9, FGFBP1, PRAF2, KIF5C, RNPEPL1, BRD1, LAS1L, APOBEC3C, DOCK10, PSMD14, INTS13, MYBBP1A, ANGPTL3, SRCIN1, FLYWCH1, LCN12, CD34, FBN1, HGFAC, LGI2, APEH, DNM1, SHISA6, IFT140, SEMA4B, PDE8A, SUPT7L, POLQ, FKBP11, RBBP8NL, SLC26A4, UFL1, PRC1, AP3B1, CHRNA1, BCR, UBAP2L, EMILIN1, PACS2, KBTBD7, OR5M1, AIG1, SLC26A3, HIRA, SHANK3, SLC7A4, CGN, TXNDC15, TMEM39B, KAT6A, DERL1, ARSI, LHFPL3, MKRN1, WIPI2, CNTNAP2, BRF1, CREBBP, DSCAML1, LIG3, PODNL1, DYNC1H1, CAMK2G, CROCC2, SLC9A8, TBC1D22A, CERT1, PTPRQ, PNOC, HIVEP2, SPEF2, NEK1, TMPRSS5, SHANK2, ZMIZ1, POLG, CXCR5, TAGLN3, ERMP1, RB1, TTC38, PDIK1L, CIART, VPS36, SORL1, TROAP, INKA2, OSBP, HDGFL2, GSE1, THAP4, UHRF1, HERC5, MUC16, ACSL6, NOTCH2, GAB2, CYFIP2, CAPN9, GAB1, GPRASP1, PLXNB2, MSH3, NBEA, IGSF3, ZFP28, NSMAF, KCNK12, PPFIA2, METTL18, CCDC150, PCDHGB5, WSCD1, MYO5C, KLHL29, KLC1, LVRN, CEP192, SPTA1, ATP8A1, SLC28A3, AGO2, NEXMIF, CDH13, ERICH6B, SCN11A, RFX8, NKX2-1, FAT2, MAP3K1, FLNC, TBKBP1, FRAS1, ERI1, ACACA, KRT222, CDS2, DENND4C, USP11, JMJD7, SRP72, POLI, EPHA3, CAMK2D, SON, SLC22A8, KRT1, PTPN13, DDX28, SH3PXD2B, FAM171B, LMX1B, NAA10, SNX27, ARRB2, PGA5, TMPRSS12, CAMTA2, CCNY, SNTG2, XKR6, SHISAL2B, ADAMTS14, STAB1, SLC61A1, POU1F1, NEO1, PAFAH1B1, KLF5, SET, ADNP2, ZNF81, AFAP1L1, TNPO2, SCN8A, TMEM42, DDX4, MYO9B, CDC34, SRRM2, MOB2, WDR45, SLC20A2, SALL3, UCP1, OLA1, ZNF512, ERICH6, MTF1, DES, ANKRD62, WASF1, AK7, SLC45A2, KDM2B, GRIN2B, SETDB2, SPECC1L, SLC3A1, DNAJC21, TAPBPL, PGCKA1, PHF14, CEP95, CDH2, MTHFD1L, TBCCD1, FCGBP, ZNF423, SMAP2, COL15A1, C2orf69, CORO7, SCN4B, RNF213, NBAS, CACNA2D2, EYA4, RAPGEF1, METTL14, ZNF510, PLCH2, ALK, MFN2, IQSEC3, CLEC17A, PARD3, ARHGDIA, CNGA4, AP2M1, ARMC9, STXBP1, ADGRB1, PDIA5, KAZN, EIF4G1, LILRB4, GMPR, AARS2, EDRF1, PAIP1, COL9A2, TBCK, ANTXR1, UBL4A, DHCR24, SLFN12, S1PR3, DCK, TAF1, PRMT5, ABCA9, DHX37, KIF13B, ARIH1, CDC5L, MDFI, CTC1, POU6F2, B3GNT3, MOCOS, MED12, INHA, DRD1, AFF2, KCNH2, ZBTB38, TRMT2A, USP24, SMC1A, KDM1B, PCNT, SGCB, ZNF843, OLIG2, YTHDC2, OR10J5, JADE2, PIGR, VEZF1, PI4K2B, USP9X, PSMC4, SLC5A1, FCHO1, LINGO2, DUS2, HPX, KCNK9, BRS3, OCEL1, TLK2, RYR1, DYNC2I2, ARHGAP35, FXYD2, BAZ2B, KIF26A, LY75, TMEM260, WWP2, ETF1, ECE2, PAF1, ASPM, LOC102724428, ICE1, PLEKHA7, TEAD2, LDHC, PPP1CB, ULK2, NAP1L1, NWD2, TUBA1A, PTCH1, ANGPT2, GBP7, FEZF1, RTL5, PIK3R2, DDC, C1GALT1, VLDLR, OR52A1, CCNF, VEGFD, SLC12A6, ZNF865, GPR32, PPP2R5D, IQSEC2, ANKFY1, FLT3, LRRK1, KCNA3, NHSL3, PPP2R5E, DYTN, CAPN14, PTPRN, EEF1A2, AP4E1, NFIC, NAV3, FADS1, PKD1L2, PHLDB1, OBSCN, NKTR, JAK1, TPST1, ZNF830, UNKL, ZFYVE16, ARHGEF26, ZIK1, VIPR1, SCUBE2, RRM2, PRG4, NOL8, FOXP1, DNAH2, PHACTR1, ADSS1, TMEM131, HECTD1, PIWIL2, SLC5A8, CLSTN3, OTX2, SEMA3E, GANAB, TNKS2, PPP2CA, CXXC1, PABPC1L, SERPINF2, VPS54, COL8A1, CHAD, PPP3R1, NUDT16L1, FILIP1, URB1, TOP2A, GREB1, TRAFD1, MAPK8IP1, TNKS, SARS2, RNF212B, CARD11, SDAD1, IL1RAPL1, SEPTIN11, PTGER1, ODC1, COX15, SLC39A12, MSRA, GIPC2, BCKDK, TYRP1, RBM26, TUSC3, NT5DC3, MAPK3, KRT27, INHBB, TUBB2B, FZD10, MADD, FAM186A, FANCE, SMYD1, CBLL1, GCNT2, ATXN10, P2RY14, SCN5A, APBB1, HUWE1, ZNF592, NOL10, AKAP13, TM9SF2, FSCN3, OPHN1, PRKCG, MYO5B, CYP7B1, CCDC127, ZNF639, XIRP2, ZNF618, AKAP9, IK, ZNF599, DNAJB11, GFUS, AMOT, TAS2R14, RAD54B, UNC79, MECP2, RTTN, NR1I2, KCNQ2, RAB11FIP1, ZBED6, PHF21A, ADORA1, SORBS1, OVCH1, MRPL20, PTGS1, MACROD2, PRDM6, MASP1, PLXDC2, STYK1, TNPO3, GPLD1, ACTR6, GRIA1, DYRK1B, TNS4, CEP85L, APBA1, ERICH5, C9orf85, WFDC2, SUOX, USP46, SH3TC1, WDR33, PADI6, GTF2IRD1, INTS15, FAT4, TCEA3, FKBP15, KMT2C, FREM1, TERT, DLG4, NCOR1, CWC22, RBM14, EGR1, MROH2A, HDAC4, LAMB1, FBXL2, NCAPH2, GATAD2B, HERPUD1, RNF8, ZNF497, COL11A1, SV2C, OR8G5, TSPYL2, RCAN2, CFTR, USP7, PIDD1, NDUFS1, ATG2B, NUP93, LYSMD4, CTTN, TRPM2, RAB14, KCNA2, PSMB5, TCEAL1, ERLIN1, LMAN1, BTD, ELP2, DLC1, RAB26, BEAN1, GPR179, MAN2A2, SCN1B, HTR6, MED25, MRE11, KCNQ3, CUL3, LAPTM4A, CTNNA2, EVI2A, ZBTB49, SHPRH, RANBP17, MIB1, NOS2, RUNDC3B, PSMA7, NCOA1, TAGAP, SLC8A3, NAV1, KRTAP19-1, CA6, NECAB1, SUPT6H, MAPKBP1, GRB10, KDM3B, H1-3, NR2F1, H1-5, SLC27A6, FGGY, JOSD2, NOCT, COQ8B, MAP3K11, B3GALNT1, CPEB3, PMFBP1, CCDC15, PRPF6, SH2B1, HOXD9, REL, RRBP1, EPHX2, SAMHD1, ARK2N, PELI2, OAT, BTAF1, ZNF726, HADHA, TRPC4AP, NAGK, POLR3B, FBXO31, ZNF687, INTS1, ZNF460, ASH1L, MMP21, ELAC2, KRT74, GPRC5D, DGKH, SPATA13, CHGB, ARSJ, ARID1A, NLRP5, PRR12, NFIX, TCF20, LOXL2, SGK2, EPS15, LDLRAD3, PLA2G4C, SPDYC, EXO1, ZNF518A, CCDC93, TASOR, NOC2L, SETX, ZNF292, HIVEP1, ZNF154, SPCS2, PHIP, STAT4, CHD8, NACAD, TSHZ3, HTR4, AHNAK2, IL1RN, TTC16, NLGN1, CGNL1, POFUT2, POLR3A, LRRC27, ADAMTSL1, RHEB, ACHE, SHD, MAP4K5, TCHHL1, PLXNA4, NYNRIN, TENM3, KIF24, APPL2, MBD5, OR5M11, IFI35, PHF12, ELOVL1, UBXN2B, SMARCA1, RAF1, SLC17A9, LINGO1, ZMYND8, ACACB, ENKD1, VPS35L, NTM, IKZF2, EP300, GSDMC, ZBTB18, CASZ1, IFNAR1, ZNF268, ATP13A4, C12orf43, RBM12, PDLIM3, ZNF763, NXPH3, CEBPZ, CDH19, SALL2, FBXL22, WDR81, PEAK1, ANK2, DTX4, ZNF689, KRTAP10-10, SETBP1, H3C11, ANK1, OVCH2, GPRC6A, NDEL1, RNF40, PDHA1, TEX15, GABBR2, GTPBP8, CNTNAP5, EPS15L1, PCSK4, DPAGT1, OGFOD2, SMAD6, KLHL17, PRSS41, VCPIP1, ZYG11A, EPB41L4B, WDR62, IPO9, SYNGAP1, CDC16, KMT2B, CCDC83, CCDC146, RHOG, PIP4K2C, DNHD1, LAMB2, MIS18BP1, C2CD3, OLFM2, MASP2, EEA1, DRAP1, AP5Z1, FER1L5, LRIG1, SLC6A1, NR4A2, PLG, NTRK3, SATB2, CEP44, NSD2, PRKD1, FOXP2, NRG3, RBM33, CCDC180, TBL1XR1, CCAR1, CSF2, IGSF10, WDR87, DGKE, PIGG, DHX8, KCNG4, MGAT5, SMURF2, LRP6, LRP1B, CATSPERD, KIF20A, SLC6A5, COL4A5, JAML, BCL9, MICALL2, NPAS3, MEP1B, AHDC1, CATSPERB, CLRN3, SMC3, NLGN2, TESK2, PRKAG2, TOPORS, POU3F3, UBTF, RTP5, TBC1D12, ZACN, EGFLAM, KCNJ2, SP110, ZMYM6, GALNT6, GMPPB, SLC18A3, ARHGAP15, LMOD1, TTC7A, GSX1, CERK, FLII, HNRNPU, SORCS2, CACNA1A, PIEZO1, WNT2B, OLFM1, CDC42BPB, TTC39C, ACTL6B, DGKQ, EIF5, KIR3DL2, ABCA12, HEG1, LGALS1, LRTM3, DNAJB5, GPN2, SPTB, ASXL3, STAG1, NEK8, OSTF1, CDH11, NEDD4, PLEKHS1, NDE1, B3GAT1, TRA2B, ITGA9, ZFHX2, VPREB1, VEGFB, EIF4G3, TCF7L2, LHFPL4, BICRA, GAD2, DDX1, SOX2, FAM193A, ENOSF1, FRMPD2, MYT1L, ATR, FPGT, BRINP3, RNH1, ARVCF, PPM1D, EFHD2, FIGN, MNT, RYR2, FLNA, NT5DC2, LPA, FAM163A, DOCK9, CTNNB1, HCK, COL18A1, ATM, MYO7A, LETM1, SPTAN1, SUCO, ANKH, DLST, TRRAP, PAX3, DENND1C, CTTNBP2, TMC8, CSNK2A1, ZNF317, USP42, ADNP, TRAF7, RPAP2, ATAD2, KCNJ12, CPSF3, SLC13A3, FHOD1, KIF21A, LIPI, ITGA5, ESYT1, BCORL1, LPIN3, TTC1, TOB2, NRIP2, PTPN21, SYNCRIP, KCNH1, DYRK1A, ANO8, NAP1L4, ZNF709, PAK1, FLNB, UTP14C, AIFM3, SAMD11, KDM1A, DDX60L, AMPD2, RBM39, SLC30A8, ZNF700, MYH13, MYH2, CLEC16A, HCFC2, SOX5, OTUD7B, IGHMBP2, SPACA7, TRANK1, DHDDS, ZNF462, ZKSCAN2, LYST, ZNF566, PWP1, HKDC1, KCNQ5, ZNF280B, QSER1, TBR1, YTHDC1, CCNT1, HMCN2, EARS2, GJA4, LMNTD1, PLXNA1, KIF17, SETD5, ADD3, USP8, VPS13D, ZFR2, ITPR1, FIG4, NMI, JRK, PRR19, SPOCD1, PTPRU, ELAVL2, GABRB2, SLC25A16, RANBP6, MTIF2, WDR49, DLEC1, APPL1, BTBD16, TANC2, MEGF10, SYT4, PLEKHM2, BOD1L1, TNFRSF19, CD33, KIF20B, AQP10, MYOM3, ANKLE1, JUP, SACS, PMEL, WDFY4, HABP2, MAF, ABHD1, CCDC154, SRSF3, DSCAM, DSP, AKAP6, KRT39, VIPAS39, PCDHB10, FOXRED1, PDCD11, PRAM1, NEXN, CARD8, DCTN1, ANKMY2, DIPK2A, DPP8, SLITRK3, UGGT2, POC5, MAST1, RPL5, CCDC97, VSTM4, CNOT1, PARP6, EPB41L4A, N4BP2L2, TFEB, SETD1B, MMP24, RBL2, AUNIP, ZNF469, PUS7, RSPO4, GALP, MAP4K4, PCDH15, GATA3, PREX1, RIOX1, EPG5, HCN1, ZNF808, ZMYND12, CTR9, NRG2, XPO1, MYO5A, DNAJB6, SLC25A32, FOXC2, MFN1, SZT2, PIK3R1, CDK9, STAT5B, KIF1A, CHMP2A, PIKFYVE, ZBTB46, CAMKK1, PC, GLI3, ZNF540, CNST, FAM174A, CLCN7, CCDC88C, SPTBN2, IRF2, EVI5, PCDHB9, ZNF385D, ABAT, MAGEL2, NADSYN1, GBP5, FNIP2, AHR, SNRPB2, CRYGA, ALB, MUC2, ELOF1, ADCK1, MYO18B, CDK13, TEP1, REXO1, CFAP65, LUZP1, NUS1, BTBD7, SC5D, ATG2A, TRPM4, SIPA1, FLRT1, ZMYND15, XPO7, PPBP, TNXB, RFX1, CTSL, TPRG1, PARPBP, POMT1, OGT, DHRS11, SHOC2, POLR1D, MYH10, PRDM8, RIMKLA, SLC39A4, MAGEB16, COQ2, PLXNA2, SIPA1L1, ANKLE2, ELMO2, KLB, TNIP1, PRRC2C, KCND3, DOLPP1, GRIA4, GAL3ST1, OSGEP, MISP, KDM5C, CACNA1E, PDE4A, AMZ1, LRRC55, SERPIND1, MAML3, CMYA5, THUMPD3, CNTN2, ZNF48, PRKACG, BUB1, ZEB2, FBRS, TUBA8, CHST1, C8orf33, TOP2B, RFX4, ATP5F1B, ABCA3, PFKFB2, HECTD4, CLTC, CIP2A, G6PC2, YJEFN3, NPHP3, ADAT2, ABCA13, MCM3AP, ZFYVE26, OR52M1, BPIFB6, LRRC40, PREP, SMAP1, DNAH11, MLIP, EPPK1, TET1, SMPD3, CUX2, PIAS4, EPN1, SLC2A1, PALS1, DDX3X, ZNF831, FMN2, FLRT2, CYBB, LRRC3C, KRTAP25-1, WFS1, MYO1E, ZNF804B, OSBPL9, H1-8, MYO16, ACTG1, YY1, PLB1, DIS3L2, OSBPL3, NANS, PLAGL1, MAST3, ECPAS, ZIC1, FAM117A, FLG2, AGL, SACK1H, IL1RAP, ZNF485, ZNF805, ZNF692, ABCC11, ERV3-1, ORC3, SMARCA4, PACSIN1, GPR52, HAUS2, INSR, DNAH5, SUGP2, EHBP1L1, EIF2B4, ICAM1, LRCH1, SEMA6D, HAT1, TRIM33, UBA6, CREB5, ATP2B2, STX1A, HLTF, VWF, ATP7B, PER2
Column: Table_2.XLS-Sheet1-Unnamed_6
Caption: Supplementary Table **S2**  Annotations for DNMs in ID and control  Click here for additional data file

Paper: PMC6153320
